Paper: PMC3902040
Gene lists read by software from the paper's tables and supplementary files (Rummagene). Names were converted to human gene symbols, whatever the organism studied; row order is not kept.

Column: NIHMS512112-supplement-2.xlsx-Supplementary_Table2A-Unnamed_0
Caption: who carried at least one rare variant was in excess of chance (Online Methods, **Supplementary Table 2A**)
Genes (678): A2M, A2ML1, AAK1, ABCA1, ABCA12, ABCA4, ABCA7, ABCA8, ABCC4, ABCF1, ACE, ACKR3, ADAM10, ADAM12, ADAM15, ADAM17, ADAM19, ADAM28, ADAM8, ADAM9, ADAMTS13, ADAMTS16, ADAMTS9, ADARB2, ADGRB1, ADM, ADM2, AGA, AGER, AGL, AGO2, AGPAT1, AGPAT5, AHR, AK5, AKT1, AKT1S1, ALOX12, ALOX15, ALOX5, AMPD3, AMZ1, ANGPT1, ANGPT2, ANGPTL3, ANGPTL4, ANPEP, AP4M1, APBA1, APBB1, APBB1IP, APBB2, APOA1, APOA5, APOB, APOC1, APOH, APP, APPBP2, ARHGAP12, ARL15, ARMS2, ARNT, AZGP1, B3GLCT, BACE1, BAD, BAX, BBX, BCL2, BCO1, BCO2, BDNF, BEST1, BIN1, BMPR2, C1QA, C1QB, C1QC, C1QTNF5, C1R, C1S, C1orf198, C2, C3, C3AR1, C4BPA, C4BPB, C5, C5AR1, C5AR2, C6, C6orf136, C7, C8A, C8B, C8G, C9, CACNA1C, CALR, CAPN3, CARD10, CASP6, CASP9, CAT, CCL11, CCL19, CCL2, CCL22, CCL26, CCND1, CCR3, CCT6B, CD2AP, CD33, CD36, CD38, CD40, CD46, CD55, CD59, CD7, CD93, CDC42, CDH19, CDH5, CDH7, CELF4, CES1, CETN1, CETP, CFAP90, CFB, CFH, CFHR2, CFHR4, CFHR5, CFI, CGN, CHD9, CHMP7, CHRAC1, CIMIP1, CITED2, CLIC1, CLU, CLUL1, CMIP, CMSS1, CNMD, CNPY4, CNTNAP4, COBLL1, COL10A1, COL11A1, COL11A2, COL13A1, COL15A1, COL17A1, COL18A1, COL19A1, COL1A1, COL1A2, COL25A1, COL2A1, COL3A1, COL4A1, COL4A2, COL4A3, COL4A4, COL5A1, COL6A1, COL6A2, COL7A1, COL8A1, COL9A1, COL9A2, COL9A3, COLEC11, COLEC12, COPS6, COPS8, CR1, CR1L, CR2, CRB1, CRP, CRTC1, CRTC2, CSNK1D, CST3, CTSD, CWC27, CX3CR1, CXCL1, CXCL10, CXCL14, CXCL3, CXCL5, CXCL6, CXCL8, CXCL9, CYFIP2, CYP1A1, CYP1A2, CYP21A2, CYP24A1, CYP27A1, CYP27B1, CYP2D6, CYP2E1, CYP2R1, CYP3A43, DAG1, DCC, DCN, DDAH2, DDR1, DEF6, DHX16, DIS3L, DOCK2, DRD1, DSE, DXO, EFEMP1, EFEMP2, EFNA1, EFNA3, EFNB2, EGF, EGFL8, EHD3, EHD4, EHMT2, ELN, ELOVL4, EMID1, ENG, EPHA1, EPHA7, EPHB4, EPHX1, ERCC6, EREG, ERGIC2, ESD, EVX1, EZR, F10, F2R, F2RL1, F2RL2, F7, FADS1, FADS2, FADS3, FAM135B, FAR2, FBLN1, FBLN5, FCGR2A, FCGR2B, FCGR2C, FCN1, FCN2, FCN3, FGF1, FGF2, FGF5, FGFR3, FILIP1L, FKBPL, FLOT1, FLT1, FLT4, FMO4, FOXF1, FRK, FTO, FUT3, FZD4, FZD8, GAL3ST4, GALNT2, GANC, GAPDH, GATA3, GC, GCNT4, GDF6, GDNF, GHSR, GJC3, GLRX2, GNL1, GPC2, GPR108, GPR75, GPRC6A, GPSM3, GPX1, GRB2, GSTM5, GTPBP2, HAND2, HAS2, HERPUD1, HGF, HIF1A, HLA-A, HLA-E, HMCN1, HMGCR, HNF4A, HOXA10, HOXA11, HOXA13, HPSE, HSDL2, HSP90AA1, HSPA1B, HSPA1L, HSPB1, HSPH1, HTR2A, HTRA1, ICAM1, ICAM4, ICAM5, ID1, ID3, IER3, IFNA1, IFNB1, IFNG, IGF1, IGSF11, IL16, IL17RC, IL1A, IL1B, IL33, IL6, ILRUN, IMPG1, IMPG2, INSR, INSYN2B, INTU, IRF1, IRF4, IRS1, ITGAL, ITGAM, ITGAV, ITGAX, ITGB2, ITGB4, JAG1, KAT5, KCNE3, KCNT2, KCTD10, KDR, KIAA1958, KLF6, KRT80, LACTB, LAMA5, LAMC1, LAMC2, LAMC3, LAPTM4A, LCAT, LCTL, LEP, LILRA3, LILRA4, LIPC, LIPG, LOXL2, LPA, LPL, LRCH1, LRP1, LRP4, LRP5, LRP6, LRRC57, LSM2, LY6G6C, LY6G6D, MAD2L1BP, MAP2K1, MAP2K3, MAP2K6, MAPK1, MAPK14, MAPKAPK2, MAPKAPK3, MASP1, MASP2, MBL2, MBP, MC4R, MCM7, MCPH1, MDC1, MEIS2, MEPCE, MFGE8, MGST1, MLXIPL, MMP2, MMP9, MOXD1, MPIG6B, MRPL14, MRPS18A, MRPS18B, MS4A6A, MSH5, MTOR, MVK, MYO1D, MYOC, MYOM2, NAA35, NAE1, NAT2, NDFIP2, NEDD4L, NEIL3, NELFE, NEU1, NFATC2, NIPAL4, NMRK1, NOA1, NOS3, NOTCH2, NOTCH4, NRM, NRP1, NRP2, NT5DC1, NTRK2, NUDT4, NWD2, NYAP1, OGN, OPN4, OR2AE1, OSTF1, PABPC4, PAPPA2, PBX2, PCDH15, PCNX2, PDE3A, PDE5A, PDGFB, PDGFC, PDGFD, PDGFRA, PDK1, PF4, PGBD2, PGF, PGS1, PICALM, PICK1, PIGF, PILRA, PILRB, PKNOX2, PLA2G10, PLA2G12A, PLA2G12B, PLA2G1B, PLA2G2A, PLA2G2C, PLA2G2D, PLA2G2E, PLA2G2F, PLA2G3, PLA2G4A, PLA2G4E, PLA2G4F, PLA2G5, PLA2G6, PLAU, PLCXD3, PLD1, PLEKHA1, PLG, PLTP, PLXDC1, POLH, POLR2B, PON1, POU5F1B, PPP1R10, PPP1R18, PPP1R35, PPP1R3B, PPT2, PRELP, PRKCB, PRLR, PROC, PROM1, PROS1, PRPH2, PRR3, PRRT1, PSD3, PSEN1, PSEN2, PSMD11, PSMD7, PTBP3, PTGES3, PTGS1, PTGS2, PTK2, PTPN2, PVRIG, PXN, PZP, QSER1, RAB22A, RAF1, RAG2, RASA1, RBM7, REST, RETREG1, REXO2, RGS16, RHEB, RIT2, RLBP1, RNF5, ROBO1, ROCK1, ROCK2, RORA, RPE65, RPL4, RPS6, RPTOR, RREB1, RXRA, S1PR1, SAPCD1, SASS6, SBNO1, SCARB1, SCARB2, SCNN1G, SDC1, SDC3, SECTM1, SERPINC1, SERPINF1, SERPING1, SFTPA1, SFTPA2, SFTPD, SH2D2A, SIPA1L2, SIRT1, SKIC2, SLC16A3, SLC16A8, SLC18A1, SLC25A31, SLC35A3, SLC39A8, SLC44A4, SLC6A2, SLIT1, SLIT2, SMOC2, SNAP23, SNAPC5, SNCA, SOD1, SOD2, SPATA20, SPEF2, SPHK1, SPRY2, SRA1, SRC, STAB1, STAG3, STARD3, STOX2, STXBP6, SWAP70, SYN3, SYNGAP1, TAF6, TBC1D23, TCL1B, TDRP, TEK, TEX19, TF, TFPI, TFPI2, TGFA, TGFB1, TGFB2, TGFBR1, THBD, THBS1, THBS2, THRB, TIMP3, TIPIN, TLR3, TLR4, TMCO5A, TMEM87A, TNF, TNFAIP2, TNFRSF10A, TNFSF14, TNXB, TOMM40, TRA2A, TRAPPC14, TRHDE, TRIB1, TRIM4, TRIP10, TRPS1, TSC1, TSC2, TSC22D4, TSHZ3, TSPYL1, TSPYL4, TTC13, TTC39B, TUBB, UBASH3B, UGT2A3, UGT2B7, USP31, UTP18, VARS1, VDR, VEGFA, VEGFC, VLDLR, VPS13C, VPS39, VTN, VWA7, WFDC1, WHR1, XYLT1, ZCWPW1, ZFAT, ZHX2, ZKSCAN1, ZNF106, ZNF3, ZNF608, ZNF648, ZNF692, ZSCAN21, ZWILCH

Column: NIHMS512112-supplement-2.xlsx-Supplementary_Table_2B-Unnamed_4
Caption: who carried at least one rare variant was in excess of chance (Online Methods, **Supplementary Table 2A**)
Genes (526): A2M, A2ML1, AAK1, ABCA1, ABCA12, ABCA4, ABCA7, ABCA8, ABCC4, ABCF1, ACE, ACKR3, ADAM10, ADAM12, ADAM15, ADAM17, ADAM19, ADAM28, ADAM9, ADAMTS13, ADAMTS16, ADAMTS9, ADARB2, ADGRB1, ADM, ADM2, AGA, AGER, AGL, AGPAT5, AHR, AK5, AKT1S1, ALOX12, ALOX15, ALOX5, AMPD3, AMZ1, ANGPT1, ANGPT2, ANGPTL3, ANGPTL4, ANPEP, AP4M1, APBA1, APBB1, APBB1IP, APBB2, APOA1, APOA5, APOB, APPBP2, ARNT, AZGP1, B3GLCT, BACE1, BAD, BBX, BCO1, BCO2, BDNF, BEST1, BIN1, C1QA, C1QB, C1R, C1S, C1orf198, C3, C3AR1, C4BPA, C4BPB, C5, C5AR1, C5AR2, C6, C6orf136, C7, C8A, C8B, C8G, C9, CACNA1C, CALR, CAPN3, CARD10, CASP9, CAT, CCL22, CCL26, CCND1, CCR3, CCT6B, CD2AP, CD33, CD36, CD38, CD40, CD55, CD93, CDC42, CDH19, CDH5, CDH7, CELF4, CES1, CETN1, CETP, CFAP90, CFB, CFH, CFHR2, CFHR4, CFHR5, CFI, CGN, CHD9, CHMP7, CIMIP1, CITED2, CLU, CLUL1, CMSS1, CNMD, CNPY4, CNTNAP4, COBLL1, COL10A1, COL11A1, COL11A2, COL13A1, COL15A1, COL17A1, COL18A1, COL19A1, COL1A1, COL1A2, COL2A1, COL3A1, COL4A1, COL4A2, COL4A3, COL4A4, COL5A1, COL6A1, COL6A2, COL7A1, COL9A1, COL9A2, COL9A3, COLEC11, COLEC12, CR1, CR1L, CR2, CRB1, CRP, CRTC1, CSNK1D, CTSD, CWC27, CX3CR1, CXCL1, CXCL10, CXCL14, CXCL9, CYFIP2, CYP1A1, CYP1A2, CYP21A2, CYP24A1, CYP27A1, CYP27B1, CYP2D6, CYP2E1, CYP2R1, CYP3A43, DAG1, DCC, DDR1, DEF6, DHX16, DIS3L, DOCK2, DRD1, DSE, DXO, EFEMP1, EFEMP2, EFNA1, EGF, EGFL8, EHD4, EHMT2, ELN, ELOVL4, EMID1, ENG, EPHA1, EPHA7, EPHB4, EPHX1, ERCC6, EVX1, EZR, F10, F2RL1, F2RL2, FADS3, FAM135B, FAR2, FBLN1, FBLN5, FCGR2A, FCGR2B, FCN1, FCN2, FCN3, FGF1, FGF5, FGFR3, FILIP1L, FKBPL, FLOT1, FLT1, FLT4, FMO4, FRK, FTO, FUT3, GAL3ST4, GALNT2, GANC, GC, GCNT4, GDF6, GDNF, GNL1, GPR108, GPR75, GPRC6A, GPSM3, GSTM5, HERPUD1, HGF, HIF1A, HLA-A, HLA-E, HMCN1, HPSE, HSDL2, HSP90AA1, HSPA1L, HSPB1, HSPH1, HTR2A, ICAM1, ICAM4, ICAM5, IER3, IFNA1, IFNB1, IGSF11, IL16, IL17RC, IL1A, IL33, IL6, IMPG1, IMPG2, INSR, INSYN2B, INTU, IRF4, IRS1, ITGAM, ITGAV, ITGAX, ITGB2, ITGB4, JAG1, KCNE3, KCNT2, KDR, KIAA1958, KRT80, LACTB, LAMA5, LAMC1, LAMC2, LAMC3, LAPTM4A, LCTL, LILRA3, LILRA4, LIPC, LIPG, LOXL2, LPA, LPL, LRCH1, LRP1, LRP4, LRP5, LRP6, LY6G6C, MAD2L1BP, MAP2K3, MAPK14, MAPKAPK2, MAPKAPK3, MASP1, MASP2, MBP, MCM7, MCPH1, MDC1, MEIS2, MEPCE, MFGE8, MLXIPL, MMP2, MMP9, MOXD1, MPIG6B, MRPS18A, MRPS18B, MS4A6A, MSH5, MTOR, MVK, MYO1D, MYOC, MYOM2, NAA35, NAE1, NAT2, NDFIP2, NEDD4L, NEIL3, NEU1, NFATC2, NIPAL4, NMRK1, NOA1, NOS3, NOTCH2, NOTCH4, NRP1, NRP2, NT5DC1, NTRK2, NWD2, NYAP1, OPN4, OR2AE1, OSTF1, PAPPA2, PCDH15, PCNX2, PDE3A, PDE5A, PDGFB, PDGFC, PDGFRA, PGBD2, PGS1, PICALM, PICK1, PIGF, PILRA, PKNOX2, PLA2G12A, PLA2G2A, PLA2G2D, PLA2G3, PLA2G4A, PLA2G4E, PLA2G4F, PLA2G6, PLAU, PLCXD3, PLD1, PLEKHA1, PLG, PLTP, PLXDC1, POLH, PON1, PPP1R10, PPP1R18, PPP1R35, PPP1R3B, PPT2, PRELP, PRKCB, PRLR, PROM1, PROS1, PRPH2, PRR3, PSD3, PSEN1, PSEN2, PSMD7, PTBP3, PTGS1, PTK2, PVRIG, PXN, PZP, QSER1, RAF1, RAG2, REST, RETREG1, REXO2, RGS16, RLBP1, ROBO1, ROCK1, ROCK2, RPE65, RPTOR, RREB1, RXRA, S1PR1, SAPCD1, SASS6, SBNO1, SCARB1, SCARB2, SCNN1G, SDC1, SDC3, SECTM1, SERPINC1, SERPINF1, SERPING1, SFTPA1, SFTPA2, SFTPD, SH2D2A, SIPA1L2, SIRT1, SKIC2, SLC16A3, SLC16A8, SLC18A1, SLC25A31, SLC35A3, SLC39A8, SLC44A4, SLIT1, SLIT2, SMOC2, SNAPC5, SPATA20, SPEF2, SPHK1, SPRY2, SRA1, STAB1, STAG3, STARD3, STOX2, SYN3, SYNGAP1, TAF6, TBC1D23, TCL1B, TDRP, TEK, TEX19, TF, TFPI, TGFB2, TGFBR1, THBD, THBS1, THBS2, TIMP3, TLR3, TLR4, TMCO5A, TNF, TNFAIP2, TNFRSF10A, TNFSF14, TNXB, TRAPPC14, TRHDE, TRIB1, TRIM4, TRPS1, TSC1, TSC2, TSC22D4, TSHZ3, TSPYL1, TSPYL4, TTC39B, UGT2A3, UGT2B7, USP31, UTP18, VARS1, VDR, VEGFC, VLDLR, VPS13C, VPS39, VWA7, WFDC1, WHR1, XYLT1, ZCWPW1, ZFAT, ZHX2, ZKSCAN1, ZNF106, ZNF608, ZNF648, ZNF692, ZSCAN21, ZWILCH
